Source: Rummagene, which extracts columns of genes from supplementary tables. Genes are given as human symbols even where the study used another organism, and not in the table's order.

Genes (163): ABR, ADAP1, ALDH4A1, AP5Z1, ASTN2, ATAD2, BCAS3, BOLA2B, C13orf42, C16orf95, C17orf113, C1QB, C2, CCDC159, CCL21, CD52, CDC37, CDH13, CELA3A, CENPW, CGB2, CHRFAM7A, CLEC18C, CNKSR1, COMMD10, COX19, CREB3L3, CROCC, CYP2C18, DSCAM, EPB41L1, ERAL1, ERMN, ETDB, F8, F8A1, FAM170B, FAM180A, FARP2, FOXO3B, FRMD5, GAB3, GABRB3, GHR, GOLGA6D, HTR3C, IQCJ-SCHIP1, KCNIP1, KCNMB1, KCTD17, KIAA0513, KLHL12, LAMA4, LAMC3, LRCH2, LRRC43, LYSMD2, MAML3, MED12L, MMP23B, MRPS22, MTA3, NANOS3, NAV1, NCALD, NLRP12, NOMO3, NPB, NPIPA1, NPIPA9, NPIPB13, NPIPB2, OR2AE1, OR6T1, ORM2, OSBPL1A, OXCT1, P2RY14, PCDHA1, PCDHGA1, PCDHGA10, PCDHGA11, PCDHGA2, PCDHGA3, PCDHGA4, PCDHGA5, PCDHGA6, PCDHGA7, PCDHGA8, PCDHGA9, PCDHGB1, PCDHGB2, PCDHGB3, PCDHGB4, PCDHGB5, PCDHGB6, PCDHGB7, PCYT2, PDE4A, PLA2G2C, PLA2G4C, PLBD1, PLEKHA6, PLEKHG1, PLEKHG5, PMFBP1, POLR1H, PRAMEF33, PRKAR1B, PRKRIP1, PTPN3, QRICH2, QTMAN, RORC, SACK1A, SCGB1D4, SDR42E2, SEL1L2, SEMA7A, SGIP1, SHOC1, SIRPB1, SKAP1, SLC25A19, SLC6A3, SLX1A, SMCO2, SNRNP70, SPARC, SPATA16, SPATA21, SSBP1, SSTR2, ST7, SULT1A2, SUPT5H, TARS2, TBC1D3, TBL3, TGM6, TMEM108, TMEM221, TNFRSF25, TRIM4, TRIM73, TRPV2, TSPEAR, UBXN10, UBXN11, UGT3A1, UNC13C, UQCR11, VN1R2, WIZ, ZMYND11, ZNF382, ZNF385C, ZNF529, ZNF595, ZNF613, ZNF761, ZNF98, ZSCAN5A
Column: elife-103321-supp4.xlsx-Sheet1-Supplementary_file_4_List_of_genes_having_YEATS2_ChIP-seq_peak_in_their_promoters

Genes (145): ADA, ADAM12, ADAMTS7, ADD3, ADGRB1, ADGRL3, AMPH, ANO10, AP4E1, APPL1, AQR, ASPSCR1, ATOH8, ATP5MC3, ATP9A, BAALC, BEST1, BICC1, BNIP3L, CAPN5, CAV2, CCN4, CD276, CD36, CERS6, CLASP1, CLN6, CMTM4, COL12A1, COL16A1, COL1A1, COL1A2, COL23A1, COL6A1, COL6A2, COPS8, COX7B, CRACDL, CREB3L1, CREB3L2, DNAJC3, DPP4, DPT, DPYSL3, EDIL3, EMILIN2, ERG, FADS1, FADS2, FKBP5, FPR1, FSCN1, GLI3, GOLM2, GPC6, GPRC5C, HECW2, HMCN1, IFT122, IGF1R, IGFBP4, IQGAP1, ITGA11, ITGB1, ITGB5, ITPR3, JRK, KCNJ15, KCNMA1, KIAA0930, KLHL4, LAPTM5, LFNG, LGR6, LIPA, LRRC20, LRRFIP1, LSP1, MARCHF6, MAST3, MCAM, MEGF8, MICAL2, MN1, MORF4L1, MPP1, MYBPH, MYH9, MYLK, NAV1, NIPAL2, NKD1, NNMT, NREP, OGDH, OSBPL5, PALLD, PANX1, PAPPA, PDGFRB, PIEZO1, PLA2R1, PLEKHG4B, PLXDC1, PSD4, PTPRM, PTPRO, QARS1, RERG, RNF220, RTN4RL1, S100A3, S100A4, SBSPON, SCARA5, SCP2, SEC14L2, SEMA3C, SEMA5A, SLC22A23, SLC25A39, SLC44A2, SLC47A2, SNX19, SORBS2, SORT1, SPARC, SPOCD1, SRP14, STAC2, SUB1, SUFU, TCTN3, TGFB1, TINAGL1, TLE2, TMEM100, TNS3, TTYH3, TUB, USP2, ZBTB16, ZMIZ1, ZNF395, ZSCAN25
Column: elife-103321-supp5.xlsx-Sheet1-Supplementary_file_5_List_of_genes_common_between_ChIP-seq_Lost_and_RNA-seq_Down_groups; elife-103321-supp5.xlsx-Sheet1-Unnamed_1

Paper: PMC12352869 (part 4 of 4)
